Source: Rummagene, which extracts columns of genes from supplementary tables. Genes are given as human symbols even where the study used another organism, and not in the table's order.

Genes (7): USH2A, MYO6, EYA4, COCH, KCNQ4, MYO7A, COL9A3
Column: 10038_2021_Article_990.nxml--Gene
Caption: The most prevalent causative gene for late-onset HL in this study was a mitochondrial m.**3**  In silico prediction scores and pathogenicity classification of novel variants identified in this studyCOCHUSH2AKCNQ4EYA4MYO6MYO7Ap.G556VCOL9A3

Paper: PMC8948085
